Paper: PMC10949176
Source: Rummagene, which extracts columns of genes from supplementary tables. Genes are given as human symbols even where the study used another organism, and not in the table's order.

Column: CTS-17-e13746-s001.pdf-2-Enzyme; CTS-17-e13746-s001.pdf-3-Unnamed_0
Genes (7): CYP2C9, CYP2C8, CYP2B6, CYP3A4, UGT1A1, UGT1A6, CYP1A2
